Paper: PMC12331966 (part 2 of 4)
Source: Rummagene, which extracts columns of genes from supplementary tables. Genes are given as human symbols even where the study used another organism, and not in the table's order.

Column: 41467_2025_62619_MOESM4_ESM.xlsx-K512R_REC_vs_AS-Unnamed_14; 41467_2025_62619_MOESM10_ESM.xlsx-Figure_S3K-Unnamed_2
Genes (969): AARS1, AASDHPPT, ABCB1, ABCE1, ABCF1, ABCF2, ACAT1, ACLY, ACOT7, ACP1, ACTB, ACTG1, ACTN1, ACTN4, ACTR1A, ACTR2, ACTR3, ADAR, ADH5, ADSL, ADSS2, AGO2, AGO3, AGPS, AHCY, AHNAK, AHNAK2, AHSA1, AIMP2, AIP, AK1, AKAP13, AKAP8L, AKR1B1, ALB, ALDH18A1, ALDOA, ALDOC, ALYREF, ANP32B, ANP32E, ANXA1, ANXA11, ANXA2, ANXA4, ANXA5, ANXA6, AP1B1, AP1G1, AP1M1, AP2A1, API5, APOBEC3C, ARF3, ARF4, ARG1, ARHGDIA, ARPC1B, ARPC2, ARPC3, ARPC4-TTLL3, ARPC5, ASNS, ATAD3A, ATG3, ATG4B, ATG7, ATIC, ATP2A2, ATP5F1A, ATP5F1B, ATP5MF, ATP6V1A, ATP6V1C1, ATXN2, ATXN2L, BANF1, BCLAF1, BLMH, BLVRB, BOLA2, BPNT1, BTF3, BTF3L4, BUB3, BUD31, BZW1, C11orf58, C1QBP, CACYBP, CAD, CALM2, CAND1, CANX, CAP1, CAPN1, CAPN2, CAPNS1, CAPRIN1, CAPZA1, CAPZB, CASC3, CASP14, CAT, CBR1, CBX3, CBX5, CCAR2, CCDC124, CCNB1, CCT2, CCT3, CCT4, CCT5, CCT6A, CCT7, CCT8, CDC37, CDC5L, CDK1, CDSN, CDV3, CELF1, CFAP20, CFL1, CHLSN, CHMP1A, CIAO1, CIP2A, CIRBP, CKAP5, CKB, CLDN3, CLIC1, CLIC4, CLNS1A, CLTA, CLTC, CLUH, CNBP, CNN2, CNN3, CNOT1, COIL, COL6A3, COPA, COPB1, COPB2, COPE, COPG1, COPZ1, COQ8B, CORO1B, CORO1C, COTL1, CPNE1, CPNE3, CPSF6, CPSF7, CRIP2, CS, CSDE1, CSE1L, CSNK1A1, CSNK2A1, CSRP1, CSTA, CSTF2, CTAG1A, CTNND1, CTPS1, CTTN, CYFIP1, CYRIB, DARS1, DAZAP1, DBF4B, DBN1, DCD, DDB1, DDX1, DDX17, DDX19A, DDX21, DDX23, DDX39A, DDX39B, DDX3X, DDX42, DDX46, DDX5, DDX6, DEK, DENR, DFFA, DHX15, DHX29, DHX30, DHX36, DHX57, DHX9, DNAAF5, DNAJA1, DNAJA2, DNAJB1, DNAJC2, DNAJC7, DNAJC9, DNM2, DNMT1, DR1, DRAP1, DRG1, DSC1, DSG1, DSP, DSTN, DTYMK, DYNC1H1, DYNLL1, ECI2, EDC4, EDF1, EEF1A1, EEF1B2, EEF1D, EEF1E1, EEF1G, EEF2, EFHD2, EFTUD2, EHD1, EIF1AX, EIF1B, EIF2A, EIF2AK2, EIF2S1, EIF2S2, EIF2S3, EIF3A, EIF3B, EIF3C, EIF3D, EIF3E, EIF3F, EIF3G, EIF3H, EIF3I, EIF3J, EIF3K, EIF3L, EIF3M, EIF4A1, EIF4A2, EIF4A3, EIF4B, EIF4E, EIF4G1, EIF4G2, EIF4G3, EIF4H, EIF5, EIF5A, EIF5B, EIF6, ELAVL1, ELOB, ELOC, ELOVL1, EMG1, ENO1, EPRS1, ERC1, ERH, ETF1, EWSR1, EXOSC4, EZR, FABP5, FAF2, FAM120A, FARSA, FARSB, FASN, FAU, FBL, FKBP3, FKBP4, FLG, FLG2, FLNA, FLNB, FLNC, FMR1, FN1, FSCN1, FUBP1, FUBP3, FUS, FXR1, FXR2, G3BP1, G3BP2, GABARAP, GALK1, GAPDH, GAR1, GART, GCN1, GDI2, GEMIN5, GET4, GFPT1, GH1, GLO1, GLRX3, GLUD1, GMPS, GNAI2, GNB2, GNE, GNG12, GNL1, GNPDA1, GPI, GRB2, GRN, GSK3A, GSN, GSPT1, GSPT2, GSTP1, GTF2I, H1-4, H1-5, H2AX, H2AZ1, H2BC12L, H2BC21, H3-7, H3C1, H4C1, HADHA, HARS1, HAT1, HBA1, HBB, HDLBP, HELZ, HGS, HMGA1, HMGA2, HMGB1, HMGB2, HMGB3, HMX3, HNRNPA0, HNRNPA1, HNRNPA2B1, HNRNPA3, HNRNPAB, HNRNPC, HNRNPD, HNRNPDL, HNRNPF, HNRNPH1, HNRNPH2, HNRNPH3, HNRNPL, HNRNPM, HNRNPR, HNRNPU, HNRNPUL1, HRNR, HSD17B4, HSP90AA1, HSP90AB1, HSP90B1, HSPA1A, HSPA4, HSPA5, HSPA8, HSPA9, HSPB1, HSPD1, HSPE1, HSPH1, IARS1, IBTK, IDH1, IGF2BP1, IGF2BP2, IGF2BP3, IGLL5, ILF2, ILF3, ILK, IMMT, IMPDH2, IPO4, IPO5, IPO7, IQGAP1, IRF2BPL, ITPA, JUP, KARS1, KHDC4, KHDRBS1, KHSRP, KIF23, KIF27, KIF2C, KLK14, KPLCE, KPNA2, KPNA4, KPNB1, KPRP, KRT1, KRT16, KRT18, KRT2, KRT5, KRT6A, KRT77, KRT78, KRT80, KRT9, LANCL1, LARP1, LARP1B, LARP4, LARP4B, LARS1, LASP1, LDHA, LDHB, LGALS1, LIF, LIN28B, LMNA, LMNB1, LMNB2, LOC102724594, LPP, LRPPRC, LRRC47, LRRC59, LSM12, LSM14A, LSM2, LTA4H, LUC7L2, LYPLA1, LYPLA2, MACROH2A1, MAGEA4, MAGED2, MAP2K3, MAP4, MAP7D1, MAPK1, MAPRE1, MATR3, MCM2, MCM3, MCM4, MCM5, MCM6, MCM7, MCTS1, MDH1, MDH2, METAP2, MIF, MOV10, MRTO4, MSH2, MSI2, MSN, MT2A, MTHFD1, MTPN, MTREX, MYG1, MYH11, MYH13, MYH9, MYL12A, MYL6, MYO1C, NAA15, NAA50, NACA, NAP1L4, NARS1, NCKAP1, NDUFS2, NDUFS3, NFKB2, NHERF1, NME1-NME2, NMT1, NOLC1, NONO, NOP2, NOP56, NOSIP, NPM1, NQO1, NTPCR, NUCLEOLIN, NUDC, NUDCD2, NUDT21, NUFIP2, NUP155, NUP37, NUP62, NUP93, NUP98, NXF1, OGT, OLA1, OTUB1, OTUD4, PA2G4, PABPC1, PABPC4, PABPN1, PAFAH1B1, PAFAH1B2, PAFAH1B3, PAICS, PAIP1, PAIP2, PARK7, PARP1, PCBP1, PCBP2, PCMT1, PCNA, PDAP1, PDCD5, PDCD6IP, PDHA1, PDHB, PDIA3, PDLIM1, PDLIM5, PDLIM7, PEBP1, PEG10, PELO, PFDN5, PFKP, PFN1, PFN2, PGAM1, PGAM5, PGD, PGK1, PGP, PHB1, PHB2, PHGDH, PIN4, PIP, PKM, PKP1, PLAA, PLEC, PLIN3, PLPBP, PLRG1, PLS3, PMM2, PNN, PPA1, PPIA, PPIB, PPIE, PPIH, PPIL1, PPME1, PPP1CA, PPP1R18, PPP2R5D, PRDX1, PRDX5, PRDX6, PRKDC, PRMT1, PRMT5, PRPF19, PRPF31, PRPF4, PRPF40A, PRPF8, PRRC2A, PRRC2C, PRSS1, PRSS3, PSIP1, PSMA1, PSMA3, PSMA5, PSMA6, PSMA7, PSMB4, PSMC1, PSMC2, PSMC4, PSMC5, PSMC6, PSMD11, PSMD12, PSMD13, PSMD2, PSMD3, PSME3, PSPC1, PTBP1, PTBP3, PTGES3, PTPRZ1, PUF60, PUM1, PUM2, PURA, PURB, PXN, PYGB, RAB12, RAB1A, RAB7A, RAC1, RACK1, RALY, RAN, RANBP1, RANGAP1, RARS1, RAVER1, RBBP4, RBM12, RBM14, RBM22, RBM25, RBM3, RBM39, RBM4, RBM8A, RBMS1, RBMS2, RBMX, RBMXL1, RBX1, RC3H1, RCC1, RCC2, RECQL, REXO2, RFC4, RIF1, RNH1, RNMT, RPA1, RPA2, RPGRIP1L, RPL10, RPL10A, RPL11, RPL12, RPL13, RPL13A, RPL14, RPL15, RPL17-C18orf32, RPL18, RPL18A, RPL19, RPL21, RPL22, RPL23, RPL23A, RPL24, RPL26, RPL27, RPL27A, RPL28, RPL29, RPL3, RPL30, RPL31, RPL32, RPL34, RPL35, RPL35A, RPL36, RPL37A, RPL38, RPL39, RPL4, RPL5, RPL6, RPL7, RPL7A, RPL8, RPL9, RPLP0, RPLP1, RPLP2, RPS10, RPS11, RPS12, RPS13, RPS14, RPS15, RPS15A, RPS16, RPS17, RPS18, RPS19, RPS2, RPS20, RPS21, RPS23, RPS24, RPS25, RPS26, RPS27, RPS27A, RPS28, RPS29, RPS3, RPS3A, RPS4X, RPS5, RPS6, RPS7, RPS8, RPS9, RPSA, RRBP1, RRM1, RRM2, RTCA, RTCB, RTRAF, RUFY1, RUVBL1, RUVBL2, S100A10, S100A11, S100A7, S100A8, SAFB, SAR1A, SARNP, SBDS, SBSN, SCAF11, SCD, SCP2, SDCBP, SEC13, SEC23B, SEC24C, SEC31A, SERBP1, SERPINB1, SERPINB12, SET, SF1, SF3A1, SF3A3, SF3B1, SF3B2, SF3B3, SF3B4, SF3B5, SF3B6, SFPQ, SH3KBP1, SHMT2, SLC25A13, SLC25A5, SLIRP, SMARCA5, SMC1A, SMC2, SMC3, SMC4, SMCHD1, SMN1, SMS, SMU1, SND1, SNRNP200, SNRNP40, SNRNP70, SNRPA, SNRPA1, SNRPB2, SNRPC, SNRPD1, SNRPD2, SNRPD3, SNRPE, SNRPF, SNRPG, SNRPN, SNU13, SON, SORD, SPATS2, SPATS2L, SPECC1, SPRR1B, SPRR2B, SPTAN1, SPTBN1, SQSTM1, SRI, SRP14, SRP68, SRP9, SRPRA, SRRM1, SRRM2, SRRT, SRSF1, SRSF11, SRSF2, SRSF3, SRSF5, SRSF6, SRSF7, SRSF9, SSB, SSBP1, SSR4, SSRP1, ST13, STAT1, STAU2, STIP1, STMN1, STRAP, STUB1, SUB1, SUGT1, SUMO3, SUPT16H, SUPT5H, SYNCRIP, TAF15, TAGLN2, TARBP2, TARDBP, TBCB, TBCE, TBL1XR1, TCEA1, TCP1, TDRD12, TES, TGM1, TGM3, THRAP3, THRB, TIA1, TIAL1, TIMM50, TKT, TLN1, TMPO, TMSB10, TNPO1, TNRC6B, TOMM34, TOP1, TOP2B, TPI1, TPM3, TPM4, TPR, TRA2A, TRA2B, TRIM25, TRIM28, TRIP6, TRMT10A, TSLIG3A, TSLIG3B, TSN, TSPYL5, TTC21B, TTC9C, TUBA1C, TUBB, TUBB3, TUBB6, TUFM, TWF1, TXN, TXNL1, TYMS, U2AF2, UAP1, UBA1, UBA2, UBAP2, UBAP2L, UBE2D3, UBE2I, UBE2L3, UBE2M, UBXN1, UCHL1, UFD1, UGDH, UNC45A, UPF1, USP10, USP14, USP5, USP9X, VARS1, VASP, VCL, VCP, VIM, VPS35, VRK1, VTA1, WARS1, WDR1, WDR77, XPO1, XPO4, XPOT, XRCC5, XRCC6, YARS1, YARS2, YBX1, YBX2, YBX3, YTHDC1, YTHDF1, YTHDF2, YTHDF3, YWHAB, YWHAE, YWHAG, YWHAQ, YWHAZ, ZC3H14, ZC3H15, ZC3H18, ZC3HAV1, ZCCHC3, ZNF207, ZNF326, ZNRD2, ZYX

Column: 41467_2025_62619_MOESM6_ESM.xlsx-mRNA_halflife_in_binding_up-mRNA_Half_Life_related_to_the_affinity_of_PABPC1_for_mRNA_telated_to_Fig_5G_and_Fig_5H; 41467_2025_62619_MOESM10_ESM.xlsx-Figure_5G-Unnamed_3; 41467_2025_62619_MOESM10_ESM.xlsx-Figure_5G-Unnamed_7
Genes (864): AAK1, ABCB7, ABI1, ABLIM3, ABT1, ACADM, ACAT1, ACBD5, ACO1, ACP2, ACTL6A, ACTN4, ADAT2, ADD1, ADD2, AFAP1L1, AGA, AGAP3, AGBL5, AHCY, AIDA, AIFM1, AIMP2, AKAP7, AKR7A2, AKT2, ALDH18A1, ALDH4A1, ALG6, ALKBH6, AMD1, ANKRD11, ANKRD13A, ANP32A, ANP32B, ANP32E, ANTXR1, ANXA2, ANXA4, ANXA6, AP1B1, AP1S1, AP2A2, AP3D1, APBB2, APMAP, APP, ARFRP1, ARGLU1, ARHGAP22, ARHGDIA, ARL1, ARNT, ARPC5, ASB7, ASCC2, ATAD3A, ATAD3B, ATG4C, ATP11B, B4GALT2, BARX2, BBS2, BBX, BCAP31, BCCIP, BECN1, BLVRB, BRD3, BRD4, BRD7, BTF3L4, BUB1B, C10orf88, C12orf56, C1orf198, C6orf89, CALU, CAPN2, CAPNS1, CAPRIN1, CAV1, CC2D1A, CCAR1, CCDC124, CCDC157, CCDC167, CCDC34, CCDC51, CCDC6, CCDC66, CCDC91, CCND1, CCNY, CDC123, CDC25B, CDC5L, CDK14, CDK5, CDK8, CEP104, CEP170, CEP57L1, CEP63, CERS2, CETN3, CFAP418, CHAF1B, CHD1L, CHFR, CHMP4A, CHMP4B, CHURC1, CIAPIN1, CIB1, CINP, CIZ1, CKLF, CLDN12, CLIC4, CLIP3, CNDP2, CNIH4, CNTD1, CNTLN, COA1, COMMD1, COMMD9, COPG1, COPS7B, COPZ1, COX15, COX7B, CPSF2, CPT1A, CPVL, CRIPT, CRLF3, CSDE1, CSE1L, CSNK2A1, CSTF2, CTNNBL1, CTSO, CUL2, CUTA, CUTC, CUX1, CWC15, CXADR, CYP4V2, DAB2, DAXX, DBI, DCAKD, DCTN5, DCUN1D4, DDRGK1, DDX46, DDX6, DHCR24, DHCR7, DIS3L, DMAP1, DNAH14, DNAJC1, DNAJC30, DNAJC6, DNAJC7, DNM1L, DNM2, DNMT1, DPCD, DPP8, DPP9, DRG1, DSN1, DTNBP1, DTWD1, DTX3L, DTYMK, DUSP11, DYNC2LI1, E2F4, EBNA1BP2, ECHDC1, ECI2, ECT2, EDC3, EDF1, EEF1G, EFHD2, EHMT2, EIF2A, EIF2B1, EIF2B4, EIF3D, EIF3K, EIF4G3, EIF5B, EIF6, ELP6, EMC2, EPHB4, EPN2, ERCC3, ERCC4, ERGIC2, ERICH1, ETFA, ETS1, EXOC1, EXOC3, EXOC6, EXOSC1, EXOSC10, EXOSC7, EXOSC8, FAHD1, FAM168A, FAM3C, FAR1, FAR2, FARSA, FBRS, FBXO3, FBXO36, FBXO6, FBXO7, FBXW11, FEZ2, FGF1, FIP1L1, FKBP15, FKBP3, FKBP5, FLOT2, FNBP1, FOXJ3, FOXM1, FRA10AC1, FSD1, FSD2, FSTL1, FUNDC1, FZD2, GAD1, GAK, GALNT13, GET4, GID4, GLRX3, GNAI2, GNAS, GNG12, GNPDA2, GOLIM4, GOLM1, GORASP2, GOSR2, GPALPP1, GRB14, GRIN2B, GSTM4, GTF2E2, GTF2H5, GTPBP4, GTPBP8, GUF1, GUSB, HACL1, HADHA, HAUS1, HDAC2, HDAC5, HDGF, HDHD2, HDLBP, HERPUD2, HIP1, HM13, HMGN1, HMGN5, HMGXB4, HNRNPA1L2, HNRNPM, HNRNPUL1, HOXC9, HS2ST1, HSD17B10, HSD17B4, HSP90B1, IDH2, IFI27L1, IFT56, IFT74, IFT81, IGF2BP1, IMMT, IMPACT, INPP1, INPP5A, IQGAP1, ITGA6, ITM2C, ITPA, ITPK1, ITPR3, ITSN1, ITSN2, KCNMA1, KCTD20, KCTD5, KDM2B, KIAA0513, KIF3A, KIF3C, KLHDC3, KNOP1, KRT10, LAMP1, LAMP2, LAMP3, LANCL2, LARP7, LAS1L, LASP1, LAYN, LDB1, LDHA, LDHB, LEO1, LEPROTL1, LETMD1, LIG1, LIX1L, LMO7, LONP2, LRPAP1, LRRC41, LRRC47, LRRC69, LRRCC1, LSM3, LUC7L2, LUC7L3, LYAR, LYRM7, LZTFL1, MAEA, MAGEA4, MAK16, MAP3K2, MAP4K4, MAPKAPK3, MAPRE2, MARK4, MCCC1, MCM4, MCMBP, MCTS1, MED10, MED11, MED14, MED21, MED28, MEF2D, MEGF9, METAP1, METTL1, METTL17, METTL2A, METTL6, MFN2, MGST1, MICAL2, MICU1, MIS18A, MIX23, MKKS, MKS1, MLEC, MLLT1, MLXIP, MOXD1, MPHOSPH6, MPP1, MPPE1, MPRIP, MRI1, MRPL15, MRPL16, MRPL21, MRPL30, MRPL32, MRPL4, MRPL40, MRPL48, MRPL9, MRPS10, MRPS18A, MRPS23, MRPS30, MRRF, MRS2, MRTO4, MSN, MTFR1, MTFR1L, MXD3, MXD4, MYBL2, MYL9, MYLK, MYO1C, NACC2, NAGA, NALCN, NAP1L4, NAPA, NBN, NCAPG2, NCAPH2, NCOA5, NCOA7, NCOR1, NCOR2, NDRG3, NDUFA10, NDUFA9, NDUFB1, NDUFB7, NDUFB8, NDUFS2, NDUFS6, NECAP2, NEDD1, NEDD8, NELFCD, NFATC3, NFIA, NIPSNAP3B, NME1, NMI, NOL9, NPHP1, NPLOC4, NQO1, NR2C2, NRP2, NSFL1C, NSMCE1, NT5C3B, NUB1, NUBP1, NUCKS1, NUCLEOLIN, NUDT2, NUDT3, NUDT7, NUP35, NUP93, NUTF2, NVL, OAZ2, ODF2, PAAF1, PAFAH1B1, PAFAH1B2, PAFAH1B3, PAPOLA, PAQR7, PARG, PARK7, PARP1, PARP3, PCCB, PCM1, PDCD5, PDCD6, PDCD7, PDHA1, PDIA6, PDXK, PDZD11, PELP1, PEMT, PFDN4, PFKL, PFKP, PFN1, PGAM1, PGM1, PGM2, PHACTR1, PHACTR4, PHB1, PHC3, PHKB, PIAS2, PIGK, PIH1D1, PIK3R1, PIK3R2, PIP4K2A, PIP4K2C, PISD, PKM, PKN1, PKP4, PLAGL1, PLD2, PLEKHM2, PMF1, PNN, PNPT1, POC1B, POLD3, POLL, POLR3H, POLR3K, POM121, POMZP3, POPDC1, PPA1, PPAT, PPIA, PPIG, PPIH, PPIL3, PPP1R7, PPP2R1A, PPP3CA, PPP5C, PPP6R1, PPT1, PRDX5, PRKAR1A, PRKCSH, PROCR, PRPF19, PRPF31, PRPF39, PRRC1, PSIP1, PSMB1, PSMB5, PSMB8, PSMC1, PSMD5, PSMD7, PSORS1C1, PTGR2, PTMA, PTP4A2, PTPN1, PTPN18, PTPN9, PTPRR, PTTG1IP, PWP1, PXDN, PXN, QTMAN, RAB27B, RAB2A, RAB8B, RAI14, RALB, RALGPS2, RAPGEF1, RASGEF1A, RASSF3, RASSF4, RAVER1, RBM45, RBMS2, RBMX2, RCC1, RCC2, RDX, RECQL, REPS2, RERE, RFC2, RGS19, RIOK1, RNF114, RNF14, RNF38, RNF5, RORA, RP9, RPA2, RPF1, RPL35, RPL37, RPL37A, RPL6, RPN2, RPP14, RPP30, RPS26, RPUSD3, RRP15, RRP7A, RSU1, RUFY2, RUFY3, RWDD3, S100A11, SAAL1, SAMD12, SAMM50, SAP30, SAR1A, SASS6, SCAF8, SCARB1, SCOC, SCRN3, SDAD1, SDF4, SEC24C, SEC31A, SEC62, SEC63, SEPSECS, SERGEF, SETD4, SEZ6L2, SF3A1, SF3A2, SF3A3, SFSWAP, SFXN1, SH3BGRL3, SH3GLB1, SIGMAR1, SIRAL2, SLAIN2, SLC25A28, SLC25A35, SLC25A44, SLC25A51, SLC26A2, SLC35D2, SLC35F1, SLC35F6, SLC36A1, SLC38A9, SLC7A6, SLIRP, SMAD4, SMARCC1, SMARCD1, SMC5, SMG9, SMIM10, SMIM8, SMYD5, SND1, SNRNP25, SNRNP27, SNRNP48, SNRPB2, SNRPC, SNTB1, SNW1, SNX5, SOHLH2, SPAST, SPATA20, SPATA33, SPC24, SPC25, SPIN1, SPR, SREBF2, SREK1IP1, SRF, SRI, SRP14, SRP68, SRPK1, SRPRB, SRRM2, SRSF11, SS18, SSBP3, STAM2, STARD3, STARD7, STAT1, STAT3, STAU1, STAU2, STEAP1, STEAP1B, STEAP2, STIM2, STK25, STK38, STK40, STT3A, STX16, STXBP2, SUCLA2, SUCLG1, SUCLG2, SUN1, SWAP70, SYCE1, SYCP2L, SYNGR3, SYNJ2BP, SZRD1, TADA2A, TAF5, TAOK3, TBC1D10A, TBC1D31, TBC1D5, TBCA, TBKBP1, TCERG1, TCF7L2, TCHP, TCOF1, TDRD3, TERF1, TEX261, TGDS, THOC3, THUMPD2, TIMM23, TIMM23B, TIMMDC1, TIPIN, TIPRL, TLK1, TM7SF3, TM9SF4, TMEM109, TMEM123, TMEM14C, TMEM158, TMEM192, TMEM209, TMEM256, TMEM43, TMEM45A, TMEM63B, TMEM69, TMLHE, TMOD3, TNK2, TNNT1, TNRC6A, TOLLIP, TOMM40, TOP1MT, TP53, TPM3, TPM4, TPX2, TRAM2, TRAP1, TRAPPC3, TRIM16, TRIM24, TRIM25, TRIM58, TRIOBP, TRIP10, TRIQK, TRIT1, TRMT2B, TRMU, TSC1, TSPAN3, TSPAN4, TTC4, TTC5, TULP3, TWF2, TXNL4A, U2AF2, UBAC2, UBE2G2, UBE2I, UBE2K, UBE2L3, UBE2R2, UBE2T, UBE2V2, UBE2W, UBXN6, UCHL5, UCKL1, UHMK1, UNC119B, UPF1, UPF2, UPF3B, UQCRC1, UQCRH, UROS, USP14, USP22, USP48, USP49, USP7, UTP6, VIM, VMP1, VPS36, VPS39, VPS4A, VPS4B, VPS8, VRK1, VSTM1, VTA1, WARS2, WASF2, WDR1, WDR43, WDR76, WDR77, WDTC1, WIPF1, WNT5B, XPR1, XRCC1, XRCC5, XRCC6, YBX1, YEATS2, YIF1A, YWHAG, ZC3H14, ZC3H7A, ZCCHC4, ZDHHC13, ZDHHC16, ZDHHC3, ZFP64, ZFP91, ZFR, ZMIZ2, ZNF107, ZNF160, ZNF280C, ZNF286A, ZNF480, ZNF732, ZNF777, ZNF814, ZNG1A, ZNG1B, ZSCAN22, ZWILCH, ZZZ3

Column: 41467_2025_62619_MOESM7_ESM.xlsx-MEME_4sU-MEME_suit_analysis_for_4sU-Seq_related_to_Fig_6A
Genes (843): AAGAB, ABCA5, ABCC5, ACACB, ACADSB, ACBD3, ACP2, ACSL4, ACTR10, ACTR3, ACVR1, ADAM10, ADAM19, ADAMTS3, AFAP1L1, AFF1, AGBL3, AGO4, AHCYL1, AHCYL2, AHDC1, AK5, AKTIP, ALG12, ALKBH5, AMPD3, ANGPTL1, ANKLE2, ANKRD18B, ANKRD28, ANKRD46, ANKRD49, ANO4, ANO5, ANP32E, ANXA7, AP3S1, AP5B1, APH1A, APOBEC3C, APOL2, APOL6, APPBP2, APPL2, AQR, ARCN1, ARFGEF2, ARHGAP12, ARHGEF12, ARHGEF35, ARHGEF6, ARID5B, ARIH2, ARL13B, ARL2BP, ARL4C, ARL8B, ARMC8, ARMCX5, ASAH2B, ASPNAT, ATAD2B, ATF7, ATG14, ATP2B1, ATP6AP1, ATP8A1, ATXN3, ATXN7L1, B3GALNT2, BBS7, BCL7A, BCLAF1, BECN1, BICD1, BICD2, BIRC6, BLOC1S2, BLOC1S5, BMP1, BNIP3L, BRIP1, BRK1, BSN, C14orf39, C1QBP, C1QTNF2, C1orf115, C2orf69, C2orf76, C5, C6orf120, CA13, CACNA2D1, CALCOCO2, CALD1, CAMK2D, CAMKMT, CANX, CAPN7, CAPRIN2, CAPZA1, CAV2, CBFB, CBLB, CCDC125, CCDC73, CCNA2, CCT8, CD69, CDC14B, CDCA8, CDK17, CDK4, CDK9, CEBPZ, CENPW, CEP192, CEP44, CEP55, CEP57, CERS6, CFDP1, CHAMP1, CHD4, CHD6, CHIC1, CHKA, CHN1, CHRAC1, CHST2, CIRSR, CISD2, CKAP2, CKAP5, CLDN1, CLIC1, CLN8, CLTC, CNIH1, CNKSR3, CNPY4, COG5, COMMD1, COMMD10, COMT, COPRS, COPS3, CORO1C, CPA4, CPE, CREG1, CRK, CRY2, CSMD1, CSNK1A1, CSNK2A2, CSTF3, CTBS, CTPS2, CTSC, CUL5, CWF19L2, CYB561D1, CYFIP2, CYP2R1, DACT1, DCDC2, DCHS2, DCTN4, DCUN1D1, DDAH1, DDX42, DDX60L, DENR, DEPDC1B, DERL2, DET1, DHX9, DIS3, DLG1, DNA2, DNAJC16, DOCK10, DPM1, DPYD, DRAM1, DSC2, DSCAM, DTHD1, DTNA, DTWD2, DVL2, DYM, EDC3, EDEM1, EFCAB10, EHD4, EID3, EIF1AX, EIF2S1, EIF3M, EIF5A2, ELL, ELMOD1, ELMOD2, EML2, EML5, ENPP4, EPM2A, ERBB4, ERCC1, ERP44, ESCO1, ESRRB, ESYT2, ETAA1, ETS1, ETV1, EXOSC9, FAABTP, FAHD1, FAHD2A, FAM131A, FAM13A, FAM20B, FAM24B, FAM50B, FANCC, FBXL3, FBXO31, FCHO2, FDX1, FECH, FGD6, FGF1, FGF5, FGL2, FILIP1L, FKBP14, FMR1, FNDC3A, FNIP2, FOXN2, FOXO1, FOXO3, FRG1, FUNDC1, FUT8, FXR1, FZD1, FZD6, GABPA, GABRA4, GAGE1, GALNT16, GAPVD1, GAS2, GBE1, GCC2, GCLC, GCNT2, GEMIN8, GFM2, GFOD1, GFRA1, GHR, GID8, GINM1, GINS1, GIT1, GLB1, GLRA2, GLTP, GLUD1, GLYR1, GM2A, GMFB, GNAI1, GNB5, GPBP1L1, GPR161, GPR171, GPR176, GPR82, GRIK1, GRIN2B, GTF2H2, GTF2H3, HAUS8, HDAC2, HDAC5, HECW2, HERC1, HERC2, HERC4, HHAT, HIPK3, HIVEP2, HMGB3, HNRNPC, HNRNPDL, HNRNPF, HNRNPK, HNRNPLL, HNRNPU, HOXA10, HOXA3, HOXD9, HP1BP3, HPS1, HRK, HUWE1, ICA1, IFIH1, IFNGR1, IFNGR2, IFT46, IFT81, IKZF5, IL1R1, IL6R, INPP5A, INTS8, IPO11, IQCB1, IQGAP3, IRAK4, IRF2, ISY1, ITCH, ITFG1, ITGA11, ITGA2, ITGB3, JAM2, JARID2, JRKL, KANSL1L, KANSL3, KCNH8, KCTD18, KCTD3, KCTD8, KDELR2, KDM7A, KDSR, KHDRBS1, KIAA1191, KIAA1328, KIF11, KIF13B, KIF1B, KIFC1, KLHDC2, KLHL18, KLHL2, KMT2C, KPNA4, KRT10, KSR2, LACC1, LACTB2, LAMP2, LAMP3, LARP4B, LBR, LBX2, LCORL, LCTL, LDHAL6A, LENG8, LGI2, LIFR, LIMK2, LIN7A, LMBRD2, LMX1B, LONRF3, LPAR1, LPGAT1, LPIN2, LRFN4, LRRC27, LRRIQ3, LSM14B, LUZP1, MAB21L2, MAGEA1, MAGEA4, MANEA, MAP2K7, MAP3K3, MAP3K7CL, MAP4K3, MAP9, MAPK6, MAPK8IP2, MARK2, MAST4, MAX, MBIP, MBNL3, MBP, MCTP1, MDN1, ME2, ME3, MED30, MED4, MED7, MEF2C, METAP2, METTL14, MEX3C, MICU3, MIMS2, MIS18A, MISO1, MITF, MKX, MLLT11, MMP2, MMRN2, MON2, MORC3, MORF4L1, MPP3, MRPL16, MRPL44, MRPL47, MRPL50, MRTO4, MSL3, MSRB3, MTFMT, MTFR1, MTMR3, MYBL1, MYL12A, MYLK4, NAA25, NAA50, NAB2, NALF1, NCK1, NCKAP1, NCOA1, NDUFA5, NDUFAF4, NDUFC2, NEK1, NEK7, NELL2, NEO1, NET1, NETO1, NETO2, NFATC1, NID1, NIP7, NLRP3, NMD3, NMNAT3, NOX4, NPR3, NPTN, NR3C2, NUDCD2, NUP188, NUP54, OARD1, ODF2, OGFOD1, OLFM2, ONECUT2, OSBP, OSBPL1A, OSBPL2, OSBPL6, OSBPL8, OSMR, P2RX5, P2RY14, PABIR1, PAFAH1B1, PARP12, PAX9, PAXBP1, PBLD, PCBP2, PCDHA5, PCDHGB6, PCNA, PCSK1, PDE1C, PDE4DIP, PDGFA, PDGFC, PDGFD, PDS5B, PERP, PEX11A, PEX19, PGAP1, PGGT1B, PGK1, PGRMC2, PHF2, PHIP, PHLDB2, PHLPP2, PI15, PIGN, PIK3C2A, PIM1, PITPNC1, PJA2, PKIB, PLCB1, PLS1, POC5, POLR3F, POLR3G, POPDC1, POU3F2, POU6F2, PPIG, PPIP5K2, PPM1B, PPP1R12B, PPP1R2, PPP1R21, PPP2R5A, PPP2R5C, PPRC1, PRDM4, PRDM5, PREP, PREX2, PRICKLE3, PRKACB, PRKG1, PRMT5, PRNP, PRPF38B, PRPS2, PRR16, PSEN1, PSMC2, PSMC3IP, PSMD11, PSMG2, PTDSS1, PTEN, PTPN21, PTPN4, PTPRT, PUM1, PYGO2, QDPR, QNG1, QRICH1, QSOX1, QTMAN, RAB11FIP1, RAB21, RAB23, RAB2A, RAB36, RAB39A, RAB3D, RAB40B, RAB4A, RABEPK, RAC1, RAD51, RAD51AP1, RALGAPA1, RALGAPA2, RAN, RAPGEF2, RAPGEF4, RARG, RBBP8, RBM45, RCAN1, RCL1, RECK, RECQL5, RFT1, RFWD3, RGS5, RHNO1, RNASEH2B, RNF138, RNF145, RNF146, RNF2, RNF26, ROBO1, RPRD1B, RRM2, RTCA, RUNX3, RWDD2B, SACM1L, SAE1, SAMD5, SAMD9L, SAP30L, SAR1B, SCAI, SCIMP, SDC2, SEC14L1, SEC23A, SEC23IP, SECISBP2L, SEMA3A, SENP2, SENP7, SERHL2, SESN1, SESN3, SESTD1, SETD1A, SFPQ, SFRP1, SH3BP2, SH3D19, SIKE1, SIRT5, SKA2, SLC12A2, SLC13A3, SLC22A15, SLC25A12, SLC25A35, SLC25A42, SLC26A5, SLC2A13, SLC2A2, SLC30A5, SLC33A1, SLC35D1, SLC35F5, SLC37A3, SLC38A4, SLC39A7, SLC39A8, SLC47A1, SLC4A7, SLC7A6OS, SLCO5A1, SMC4, SMCHD1, SMG1, SMIM15, SMIM7, SMURF2, SNTA1, SNTB1, SNX13, SNX25, SOS2, SP4, SPAG16, SPCS2, SPG11, SPICE1, SPIN1, SPOPL, SPRYD7, SPTLC3, SPTSSA, SRBD1, SRD5A3, SRPRB, SRSF4, SSBP2, SSH3, STK24, STOML2, STRAP, SULT1E1, SUMO1, SUMO2, SUPT4H1, SUPT5H, SYS1, SYT5, TAF4, TAPT1, TARBP1, TBC1D16, TBC1D30, TDP1, TDP2, TDRD5, TDRD9, TECPR2, TEF, TFAP2A, TFCP2, TFRC, THAP5, THRB, TIA1, TIPIN, TJP1, TK2, TLK1, TLK2, TM2D1, TM9SF3, TMA16, TMCC1, TMEM14C, TMEM156, TMEM167A, TMEM182, TMEM203, TMEM242, TMEM256, TMEM50B, TMPPE, TNFSF13B, TOPBP1, TOR1A, TP53, TP53BP1, TP53RK, TRAM1L1, TRIM16, TRIM21, TRIM71, TRIO, TRIQK, TRMT1L, TSHZ3, TSPAN31, TSPAN9, TTC21B, TTC7B, TTPA, TVP23C, TWSG1, TYW1, U2AF2, UBA6, UBE2G1, UBE2J2, UBE4B, UBLCP1, UBOX5, UBR1, UBR5, UBXN2A, UFL1, UFM1, UIMC1, USH2A, USP28, USP30, USP34, USP40, USP47, VAX1, VCF1, VCPIP1, VDAC2, VEGFC, VEZT, VMA12, VPS26A, VRK1, WBP11, WDFY3, WDR37, WDR45B, WDR7, WIPI2, WNT4, WT1, XPO6, XRRA1, XXYLT1, YIPF5, YOD1, YTHDF1, YWHAZ, ZC2HC1A, ZC3H11A, ZDHHC5, ZEB1, ZER1, ZFX, ZIK1, ZKSCAN3, ZMPSTE24, ZNF100, ZNF195, ZNF207, ZNF212, ZNF226, ZNF236, ZNF268, ZNF285, ZNF300, ZNF345, ZNF362, ZNF420, ZNF449, ZNF461, ZNF470, ZNF486, ZNF490, ZNF492, ZNF518B, ZNF532, ZNF543, ZNF561, ZNF571, ZNF586, ZNF610, ZNF623, ZNF626, ZNF644, ZNF677, ZNF678, ZNF687, ZNF697, ZNF75D, ZNF765, ZNF776, ZNF827, ZNF845, ZNF891, ZNF90, ZNRF2, ZRANB1, ZSCAN21

Column: 41467_2025_62619_MOESM7_ESM.xlsx-MEME_4sU-Unnamed_1
Genes (849): AAGAB, ABCA5, ABCC5, ACACA, ACACB, ACADSB, ACBD3, ACP2, ACSL4, ACTR10, ACTR3, ACVR1, ADAM10, ADAM19, ADAMTS3, AFAP1L1, AFF1, AGBL3, AGO4, AHCYL1, AHCYL2, AHDC1, AK5, AKTIP, ALG12, ALKBH5, AMPD3, ANGPTL1, ANKLE2, ANKRD18B, ANKRD28, ANKRD46, ANKRD49, ANO4, ANO5, ANP32E, ANXA7, AP3S1, AP5B1, APH1A, APOBEC3C, APOL2, APOL6, APPBP2, APPL2, AQR, ARCN1, ARFGEF2, ARHGAP12, ARHGEF12, ARHGEF35, ARHGEF6, ARID5B, ARIH2, ARL13B, ARL2BP, ARL4C, ARL8B, ARMC8, ARMCX5, ASAH2B, ASPNAT, ATAD2B, ATF7, ATG14, ATP2B1, ATP6AP1, ATP8A1, ATXN3, ATXN7L1, B3GALNT2, BBS7, BCL7A, BCLAF1, BECN1, BICD1, BICD2, BIRC6, BLOC1S2, BLOC1S5, BMP1, BNIP3L, BRIP1, BRK1, BSN, C14orf39, C1QBP, C1QTNF2, C1orf115, C2orf69, C2orf76, C5, C6orf120, CA13, CACNA2D1, CALCOCO2, CALD1, CAMK2D, CAMKMT, CANX, CAPN7, CAPRIN2, CAPZA1, CAV2, CBFB, CBLB, CCDC125, CCDC73, CCNA2, CCT8, CD69, CDC14B, CDCA8, CDK17, CDK4, CDK9, CEBPZ, CENPW, CEP192, CEP44, CEP55, CEP57, CERS6, CFDP1, CHAMP1, CHD4, CHD6, CHIC1, CHKA, CHN1, CHRAC1, CHST2, CISD2, CKAP2, CKAP5, CLDN1, CLIC1, CLN8, CLTC, CNIH1, CNKSR3, CNPY4, COG5, COMMD1, COMMD10, COMT, COPRS, COPS3, CORO1C, CPA4, CPE, CREG1, CRK, CRY2, CSMD1, CSNK1A1, CSNK2A2, CSTF3, CTBS, CTPS2, CTSC, CUL5, CWF19L2, CYB561D1, CYFIP2, CYP2R1, DACT1, DCDC2, DCHS2, DCTN4, DCUN1D1, DDAH1, DDX42, DDX60L, DENR, DEPDC1B, DERL2, DET1, DHX9, DIS3, DLG1, DNA2, DNAJC16, DOCK10, DPM1, DPYD, DRAM1, DSC2, DSCAM, DTHD1, DTNA, DTWD2, DVL2, DYM, EDC3, EDEM1, EFCAB10, EHD4, EID3, EIF1AX, EIF2S1, EIF3M, EIF5A2, ELL, ELMOD1, ELMOD2, EML2, EML5, ENPP4, EPM2A, ERBB4, ERCC1, ERP44, ESCO1, ESRRB, ESYT2, ETAA1, ETS1, ETV1, EXOSC9, FAABTP, FAHD1, FAHD2A, FAM131A, FAM13A, FAM20B, FAM24B, FAM50B, FANCC, FBXL3, FBXO31, FCHO2, FDX1, FECH, FGD6, FGF1, FGF5, FGL2, FILIP1L, FKBP14, FMR1, FNDC3A, FNIP2, FOXN2, FOXO1, FOXO3, FRG1, FUNDC1, FUT8, FXR1, FZD1, FZD6, GABPA, GABRA4, GAGE1, GALNT16, GAPVD1, GAS2, GBE1, GCC2, GCLC, GCNT2, GEMIN8, GFM2, GFOD1, GFRA1, GHR, GID8, GINM1, GINS1, GIT1, GLB1, GLRA2, GLTP, GLUD1, GLYR1, GM2A, GMFB, GNAI1, GNB5, GPBP1L1, GPR161, GPR171, GPR176, GPR82, GRIK1, GRIN2B, GTF2H2, GTF2H3, HAUS8, HDAC2, HDAC5, HECW2, HERC1, HERC2, HERC4, HHAT, HIPK3, HIVEP2, HMGB3, HNRNPC, HNRNPDL, HNRNPF, HNRNPK, HNRNPLL, HNRNPU, HOMEZ, HOXA10, HOXA3, HOXD9, HP1BP3, HPS1, HRK, HUWE1, ICA1, IFIH1, IFNGR1, IFNGR2, IFT46, IFT81, IKZF5, IL1R1, IL6R, INPP5A, INTS8, IPO11, IQCB1, IQGAP3, IRAK4, IRF2, ISY1, ITCH, ITFG1, ITGA11, ITGA2, ITGB3, JAM2, JARID2, JRKL, KANSL1L, KANSL3, KCNH8, KCTD18, KCTD3, KCTD8, KDELR2, KDM7A, KDSR, KHDRBS1, KIAA1191, KIAA1328, KIF11, KIF13B, KIF1B, KIFC1, KLHDC2, KLHL18, KLHL2, KMT2C, KPNA4, KRT10, KSR2, LACC1, LACTB2, LAMP2, LAMP3, LARP4B, LBR, LBX2, LCORL, LCTL, LDHAL6A, LENG8, LGI2, LIFR, LIMK2, LIN7A, LMBRD2, LMX1B, LONRF3, LPAR1, LPGAT1, LPIN2, LRFN4, LRRC27, LRRIQ3, LSM14B, LUZP1, MAB21L2, MAGEA1, MAGEA4, MANEA, MAP2K7, MAP3K3, MAP3K7CL, MAP4K3, MAP9, MAPK6, MAPK8IP2, MARK2, MAST4, MAX, MBIP, MBNL3, MBP, MCTP1, MDN1, ME2, ME3, MED30, MED4, MED7, MEF2C, METAP2, METTL14, MEX3C, MICU3, MIMS2, MIS18A, MISO1, MITF, MKX, MLLT11, MMP2, MMRN2, MON2, MORC3, MORF4L1, MPP3, MRPL16, MRPL44, MRPL47, MRPL50, MRTO4, MSL3, MSRB3, MTFMT, MTFR1, MTMR3, MYBL1, MYL12A, MYLK4, MYO19, NAA25, NAA50, NAB2, NALF1, NCK1, NCKAP1, NCOA1, NCOA4, NDUFA5, NDUFAF4, NDUFC2, NEK1, NEK7, NELL2, NEO1, NET1, NETO1, NETO2, NFATC1, NID1, NIP7, NLRP3, NMD3, NMNAT3, NOX4, NPR3, NPTN, NR3C2, NUDCD2, NUP188, NUP54, OARD1, ODF2, OGFOD1, OLFM2, ONECUT2, OSBP, OSBPL1A, OSBPL2, OSBPL6, OSBPL8, OSMR, P2RX5, P2RY14, PABIR1, PAFAH1B1, PARP12, PAX9, PAXBP1, PBLD, PCBP2, PCDHA5, PCDHGB6, PCNA, PCSK1, PDE1C, PDE4DIP, PDGFA, PDGFC, PDGFD, PDS5B, PERP, PEX11A, PEX19, PGAP1, PGGT1B, PGK1, PGRMC2, PHF2, PHIP, PHLDB2, PHLPP2, PI15, PIGN, PIK3C2A, PIM1, PITPNC1, PJA2, PKIB, PLCB1, PLS1, POC5, POLR3F, POLR3G, POM121C, POPDC1, POU3F2, POU6F2, PPIG, PPIP5K2, PPM1B, PPP1R12B, PPP1R2, PPP1R21, PPP2R5A, PPP2R5C, PPRC1, PRDM4, PRDM5, PREP, PREX2, PRICKLE3, PRKACB, PRKG1, PRMT5, PRNP, PRPF38B, PRPS2, PRR16, PSEN1, PSMC2, PSMC3IP, PSMD11, PSMG2, PTDSS1, PTEN, PTPN21, PTPN4, PTPRT, PUM1, PYGO2, QDPR, QNG1, QRICH1, QSOX1, QTMAN, RAB11FIP1, RAB21, RAB23, RAB2A, RAB36, RAB39A, RAB3D, RAB40B, RAB4A, RABEPK, RAC1, RAD51, RAD51AP1, RALGAPA1, RALGAPA2, RAN, RAPGEF2, RAPGEF4, RARG, RBBP8, RBM45, RCAN1, RCL1, RECK, RECQL5, RFT1, RFWD3, RGS5, RHNO1, RNASEH2B, RNF138, RNF145, RNF146, RNF2, RNF26, ROBO1, RPRD1B, RRM2, RTCA, RUNX3, RWDD2B, SACM1L, SAE1, SAMD5, SAMD9L, SAP30L, SAR1B, SCAI, SCIMP, SDC2, SEC14L1, SEC23A, SEC23IP, SECISBP2L, SEMA3A, SENP2, SENP7, SERHL2, SESN1, SESN3, SESTD1, SETD1A, SFPQ, SFRP1, SH3BP2, SH3D19, SIKE1, SIRT5, SKA2, SLC12A2, SLC13A3, SLC22A15, SLC25A12, SLC25A35, SLC25A42, SLC26A5, SLC2A13, SLC2A2, SLC30A5, SLC33A1, SLC35D1, SLC35F5, SLC37A3, SLC38A4, SLC39A7, SLC39A8, SLC47A1, SLC4A7, SLC7A6OS, SLCO5A1, SMC4, SMCHD1, SMG1, SMIM15, SMIM7, SMURF2, SNTA1, SNTB1, SNX13, SNX25, SOS2, SP4, SPAG16, SPCS2, SPG11, SPICE1, SPIN1, SPOPL, SPRYD7, SPTLC3, SPTSSA, SRBD1, SRD5A3, SRPRB, SRSF4, SSBP2, SSH3, STK24, STOML2, STRAP, SULT1E1, SUMO1, SUMO2, SUPT4H1, SUPT5H, SYS1, SYT5, TAF4, TAPT1, TARBP1, TBC1D16, TBC1D30, TDP1, TDP2, TDRD5, TDRD9, TECPR2, TEF, TFAP2A, TFCP2, TFRC, THAP5, THRB, TIA1, TIPIN, TJP1, TK2, TLK1, TLK2, TM2D1, TM9SF3, TMA16, TMCC1, TMEM14C, TMEM156, TMEM167A, TMEM182, TMEM203, TMEM242, TMEM256, TMEM50B, TMPPE, TNFSF13B, TOPBP1, TOR1A, TP53, TP53BP1, TP53RK, TRAM1L1, TRIM16, TRIM21, TRIM71, TRIO, TRIQK, TRMT1L, TSHZ3, TSPAN31, TSPAN9, TTC21B, TTC7B, TTPA, TVP23C, TWSG1, TYW1, U2AF2, UBA6, UBE2G1, UBE2J2, UBE4B, UBLCP1, UBOX5, UBR1, UBR5, UBXN2A, UFL1, UFM1, UIMC1, USH2A, USP28, USP30, USP34, USP40, USP47, VAX1, VCF1, VCPIP1, VDAC2, VEGFC, VEZT, VMA12, VPS26A, VRK1, WBP11, WDFY3, WDR37, WDR45B, WDR7, WIPI2, WNT4, WT1, XPO6, XRRA1, XXYLT1, YIPF5, YOD1, YTHDF1, YWHAZ, ZC2HC1A, ZC3H11A, ZCCHC3, ZDHHC5, ZEB1, ZER1, ZFX, ZIK1, ZKSCAN3, ZMPSTE24, ZNF100, ZNF195, ZNF207, ZNF212, ZNF226, ZNF236, ZNF268, ZNF285, ZNF300, ZNF345, ZNF362, ZNF420, ZNF449, ZNF461, ZNF470, ZNF486, ZNF490, ZNF492, ZNF518B, ZNF532, ZNF543, ZNF561, ZNF571, ZNF586, ZNF610, ZNF623, ZNF626, ZNF644, ZNF658, ZNF677, ZNF678, ZNF687, ZNF697, ZNF75D, ZNF765, ZNF776, ZNF827, ZNF845, ZNF891, ZNF90, ZNRF2, ZRANB1, ZSCAN21
